Paper: PMC11165858
Source: Rummagene, which extracts columns of genes from supplementary tables. Genes are given as human symbols even where the study used another organism, and not in the table's order.

Column: 40779_2024_539_MOESM1_ESM.xlsx-Table_S6-Table_S6_Enrichment_of_eRNAQTLs_in_the_binding_site_of_transcription_factors
Genes (420): MITF, MIXL1, ZNF483, TCF7L2, BCL6, DLX6, TIGD3, ZNF343, RFX5, TFDP1, ZBTB3, MEF2D, EZH2, TRAFD1, ZNF709, KDM5B, NFYB, CTBP1, THAP11, MXI1, FUBP3, HNF1B, ZNF543, TBX2, NFAT5, ZBTB26, ZNF451, ZNF362, HOXD1, SOX6, ZNF350, MAX, ZNF276, ZNF678, ZNF263, IKZF1, ZFP91, SNAPC4, ZNF48, MED1, ZNF784, CLOCK, ZNF547, NR2F6, LBX2, E2F8, CHAMP1, MBD2, ASH2L, RFXANK, NBN, ARID4B, PITX1, IKZF5, ZSCAN20, BMAL1, ZNF592, ZSCAN31, MIER2, ZNF766, L3MBTL2, CREB3L1, BACH1, ZNF75A, PLSCR1, ZSCAN29, ZZZ3, TAF1, AHDC1, GABPA, ZBTB44, ZNF778, NR4A1, ZNF30, HOMEZ, HMGN3, DMTF1, GABPB1, YEATS4, ADNP, NCOR1, ZNF598, ZNF710, DZIP1, TRIM24, CSDE1, RCOR2, IRF1, SUPT5H, ARID4A, EP400, HDAC2, ZNF883, BCL3, ZNF383, RBPJ, MXD1, ZNF184, KDM2A, HNF4A, TAF9B, FOSB, ZBTB25, ZNF12, ZNF687, NFIA, ZGPAT, XRCC5, TBL1XR1, ZNF737, STAT6, PHF21A, ZNF674, MNX1, POLR2B, ZBTB40, TFDP2, KLF16, ZNF615, SSRP1, SREBF2, FOXM1, PAF1, MAF1, ATF1, PKNOX1, FOXO1, SPEN, ZSCAN22, SMAD5, NFYA, HNF1A, THAP8, TRIM28, ZNF556, GMEB1, ZSCAN30, ZNF20, ZNF770, CTCF, ZFY, ZBTB14, SMARCE1, CBX3, ZNF441, DDX20, MED13, ZNF609, ID3, ZNF576, UBTF, SFPQ, SMAD1, KAT8, DNMT1, SOX5, ELK4, CBX5, NR0B2, EED, WIZ, ZHX3, SP2, YEATS2, NRL, ZNF691, CBFB, POGZ, TGIF2, KDM3A, ZNF639, FIP1L1, HINFP, HBP1, ZFX, E2F4, RARB, ELF4, GLI4, ZNF572, SAP130, LCORL, ZNF503, GTF2E2, YY1, ZNF230, ZNF460, DPF2, NKRF, MTF2, VEZF1, KDM1A, GTF2A2, ETV5, CCNT2, DIDO1, ZNF800, ZFP41, ZNF333, IRF5, FOXA3, ZNF44, PML, ZNF197, FOXJ3, KLF12, KMT2B, ZNF776, NFKB2, ELF3, ZNF589, GMEB2, ZNF510, MLLT1, RARA, TIGD6, POLR2A, ATOH8, SOX18, ZBTB39, ZNF7, SIN3A, ZNF740, ZBTB38, ZBTB4, ZNF331, ATF7, ZNF217, ZBTB12, ZNF280B, THAP9, GZF1, NFRKB, ZNF619, FOSL2, ELK1, ZFP82, ZNF83, FOXK1, E2F1, HOXA3, BCOR, RLF, ZNF335, IKZF4, GTF2F1, MIER1, HMGXB3, ZNF768, KLF13, ESRRA, ZBTB21, GATAD2A, BCLAF1, SKIL, ZKSCAN8, SNAI1, MXD3, DR1, ZNF614, ZNF121, MBD4, OBI1, ZNF175, SMARCB1, ZNF142, KLF11, ZEB2, HIVEP1, CC2D1A, NR2C2, ZNF232, MXD4, RB1, HMBOX1, ZBTB11, ZNF274, ZNF891, ZNF446, ZNF608, LCOR, ATF6, ZKSCAN1, NFIL3, ZNF703, ZNF414, ZNF24, ZBTB8A, ZNF485, MGA, ZNF101, PHF5A, ZNF707, ZNF138, NRF1, ZNF526, PHF8, ZNF548, ZNF574, ZFP1, ZBTB42, ZNF280D, HOXA5, ZNF33B, EMSY, ZNF34, RNF2, ZNF839, AHR, DRAP1, HNRNPL, DMAP1, ZC3H8, ZNF205, ZNF792, MAZ, ZNF775, NCOA1, MIER3, RFXAP, USF2, AFF1, ZNF772, SOX13, ZNF580, TEAD1, ZNF777, ARID1B, HNRNPLL, AGO1, NFIC, ZNF124, ZNF25, MYBL2, SIN3B, RBM22, ZBTB2, FOXP4, KLF9, ZNF33A, ZBTB33, HDAC3, ZSCAN9, PHF20, ZBTB7B, SATB2, ZNF224, KDM5A, EEA1, BRD4, XBP1, ARID5B, ISL2, HOXA7, ZNF607, IRF2, CHD1, NFKBIZ, ZBTB10, GFI1, SRF, EGR1, ZNF395, RBFOX2, ZNF337, SMAD3, ZNF550, HMG20A, SP140L, RXRA, HCFC1, NAIF1, RBBP5, THRA, AKAP8, RXRB, MBD1, BRD9, PRDM15, ERF, ZBED4, NFYC, ETV4, RARG, NKX3-1, POLR2G, TBP, MTA1, GATAD1, POLR2H, HMGXB4, ZNF584, CREB3, ZNF317, ATF3, KAT7, TFE3, ZNF445, ZNF782, SAFB2, MTA3, E4F1, SAP30, NONO, ZNF616, ZIK1, NFATC3, TFAP4, JUN, KMT2A, ZNF225, ZXDC, ZNF264, TOE1, CBX1, ELF2, CREM, HDAC1, TSC22D2, ZNF501

Column: 40779_2024_539_MOESM1_ESM.xlsx-Table_S7-Table_S7_Enrichment_of_eRNAQTLs_in_the_binding_site_of_RNA_binding_proteins
Genes (71): PUS1, MATR3, KHDRBS1, EIF3D, SSB, PPIL4, NONO, SFPQ, TIA1, ILF3, NCBP2, UCHL5, SRSF9, YWHAG, LARP4, SAFB2, RBM22, CPSF6, KHSRP, U2AF2, CDC40, BCCIP, CSTF2T, SAFB, EXOSC5, UPF1, SND1, IGF2BP3, AQR, G3BP1, MTPAP, TAF15, XRCC6, METAP2, EIF3H, PRPF4, STAU2, RBFOX2, DDX55, YBX3, HNRNPL, PPIG, XRN2, HNRNPU, LSM11, DROSHA, FASTKD2, PABPN1, IGF2BP2, HNRNPM, CSTF2, AKAP8L, HNRNPUL1, GRWD1, RBM15, BCLAF1, SUGP2, SRSF1, BUD13, PRPF8, ZNF622, FUS, AKAP1, HNRNPA1, HNRNPC, U2AF1, AGGF1, HLTF, ZC3H11A, NKRF, QKI
